Paper: PMC11364821 (part 1 of 2)
Gene lists read by software from the paper's tables and supplementary files (Rummagene). Names were converted to human gene symbols, whatever the organism studied; row order is not kept.

Column: 41598_2024_70422_MOESM1_ESM.pdf-0-TNFRSF4
Genes (117): ADGRG3, AHSA1, ALOX5AP, ANXA1, ASF1B, ASPM, AURKB, B2M, BAG3, BATF, BIRC5, CARD16, CCL20, CCL4, CCL4L2, CCL5, CCNB2, CCR6, CCR7, CD27, CD8A, CD8B, CDCA5, CDK1, CDKN3, CDT1, CENPA, CENPF, CENPW, CKS1B, CMC1, CST7, CTLA4, CXCL13, CXCR4, DERL3, DNAJA4, DNAJB4, EEF1A1, EEF1B2, FCER1G, FCGR3A, FGFBP2, FKBP4, FOS, FOSB, FOXP3, FTH1, GLRX, GPR183, GZMB, GZMH, GZMK, HSP90AA1, HSP90AB1, HSPA6, HSPA8, HSPE1, HSPH1, ICA1, IFI44L, IFIT1, IFIT3, IFNG, IL17A, IL2RA, IL32, IL4I1, JCHAIN, KLF6, KLRB1, KLRC2, KLRF1, KLRG1, KRT81, KRT86, LAIR2, LDLRAD4, LMNA, LST1, LTB, MAD2L1, MAGEH1, MKI67, MX1, MZB1, NCR3, NKG7, NMB, NR3C1, NUSAP1, PABPC1, PCLAF, RBPJ, RRM2, RSAD2, S100A4, SAT1, SELL, SMC2, STMN1, TBC1D4, TIGIT, TK1, TMSB4X, TNFRSF17, TNFRSF18, TOP2A, TPX2, TSHZ2, TYMS, TYROBP, UBE2C, XCL2, YPEL5, ZFAND2A, ZWINT

Column: 41598_2024_70422_MOESM1_ESM.pdf-2-PSMB9
Genes (11): ADAM8, CASP1, CCL22, CPA3, G0S2, MMP1, MMP3, RGS19, TAP1, TNFRSF17, ZNF385A

Column: 41598_2024_70422_MOESM1_ESM.pdf-2-Unnamed_1
Genes (6): CASP1, CCL22, CPA3, PSMB9, TAP1, TNFRSF17

Column: 41598_2024_70422_MOESM1_ESM.pdf-3-RGS19
Genes (8): ADAM8, CASP1, CCL22, CPA3, G0S2, MMP1, TNFRSF17, ZNF385A

Column: 41598_2024_70422_MOESM2_ESM.xlsx-Sheet1-Supplementary_Table_S1_Differentially_Expressed_Genes_DEGs_in_Each_Cluster
Genes (308): ACP5, ACTB, AKIRIN2, ALDOA, ANAPC11, ANAPC16, ANXA11, ANXA7, ARHGDIB, ARID5B, ARL6IP5, ARPC1B, ARPP19, ATOX1, ATP5F1A, ATP5F1D, ATP5F1E, ATP5IF1, ATP5MC2, ATP5MF, ATP5MJ, ATP6V0E1, ATP6V1F, ATP6V1G1, B2M, BATF, BAX, BBLN, BIRC3, BRK1, BTG1, BTG3, BUB3, CALM3, CAPZA2, CARD16, CASP1, CAST, CCDC167, CCNDBP1, CCNI, CCR6, CD2, CD247, CD27, CD28, CD59, CD7, CD74, CDKN1B, CFLAR, CHMP2A, CIAO2B, CIRBP, CISD2, CLIC1, CLTB, CMTM6, CMTM7, CNIH1, COPE, CORO1B, COX17, COX5A, COX5B, COX6A1, COX6B1, COX7A2, COX7A2L, COX8A, COXFA4, CTLA4, CTSC, CUTA, CXCR6, CYRIB, CYTIP, DAZAP2, DDIT4, DNPH1, DUSP16, DUSP4, DYNLRB1, EDF1, EIF3J, ELOB, ENO1, EPSTI1, ERH, EVI2A, FAS, FKBP1A, FOXN3, FOXP3, FXYD5, GABARAPL2, GABPB1, GADD45A, GALM, GATA3, GBP2, GLRX, GMFG, GPBP1, GPX1, GTF3C6, H3-3A, HERPUD1, HINT1, HLA-A, HTATIP2, ICAM3, ICOS, IFI16, IFI6, IL2RA, IL2RB, IL2RG, IL32, ISCU, ISG20, ITGB2, JAK1, JPT1, JTB, JUNB, KIF5B, LAIR2, LAMTOR1, LAMTOR4, LAMTOR5, LAPTM4A, LAT, LAYN, LCK, LGALS1, LIMD2, LIMS1, LTAP1, LTB, MAF, MAGEH1, MDH2, MORF4L1, MRFAP1, MRPL33, MRPL54, MRPS21, MRPS6, MT2A, MYL6, NAMPT, NCOR2, NDFIP1, NDUFA11, NDUFA13, NDUFB1, NDUFB4, NDUFB7, NDUFB8, NDUFC2, NDUFS7, NDUFV2, NFE2L2, NFKB2, NFKBIA, NIBAN1, NICOL1, NINJ1, NOP10, NOP58, NSD3, OAZ1, OCIAD2, P2RY10, PAIP2, PAK2, PARK7, PBXIP1, PET100, PFN1, PGAM1, PHLDA1, PHPT1, PIK3IP1, PIM2, PIM3, PKM, PMAIP1, PMVK, POLR2J, PPA1, PPM1G, PPP1CA, PPP1R2, PPP2CA, PRDX1, PRDX2, PRELID1, PRR13, PSMA2, PSMB1, PSMB3, PSMB6, PSMB8, PSMD8, PTTG1, RAC1, RAC2, RANBP1, RAP1A, RASSF5, RBPJ, RBX1, REL, RGS1, RHBDD2, RHOC, RHOF, RHOG, RHOH, RNF145, RNF181, RNF213, RORA, S100A4, S100A6, SAMSN1, SAT1, SATB1, SCAND1, SDF4, SEC11C, SELL, SEPTIN6, SERPINB9, SFT2D1, SH2D1A, SH3BGRL, SH3KBP1, SKAP1, SLA, SMAP2, SNX9, SOCS3, SOD1, SPOCK2, SRP14, STING1, STK17B, SUB1, SUMO1, SUMO2, TANK, TAP1, TBC1D4, TBCA, TBCB, TCEA1, TIGIT, TMBIM4, TMED9, TMEM258, TMEM59, TMSB10, TNFRSF14, TNFRSF18, TNFRSF1B, TNFRSF25, TNFRSF4, TNFRSF9, TNIP1, TNIP2, TPR, TRAPPC1, TSC22D3, TSPO, TSTD1, TTC39C, TXN, TXNDC17, TYMP, UBE2B, UBE2D2, UBE2D3, UBE2N, UBL5, UCP2, UFC1, UGP2, UQCR10, UQCR11, UQCRB, UQCRFS1, UQCRQ, USP15, VAMP5, VAMP8, VMP1, VOPP1, WDR1, WDR83OS, WSB1, YWHAB, YWHAE, ZFAND5, ZNF706, ZNHIT1

Column: 41598_2024_70422_MOESM2_ESM.xlsx-Sheet1-Unnamed_1
Genes (75): ADGRE5, AHNAK, ANKRD28, ANXA1, ARL4A, ARL4C, ATP1A1, ATP2B1, CCR6, CD48, CD55, CSRNP1, DDX18, DDX3X, EEF1A1, EEF1B2, EML4, EMP3, EZR, FKBP11, FOS, FOSB, FTH1, GADD45B, GLIPR1, GPR183, HNRNPA0, HNRNPUL1, ICAM2, IDS, IL7R, IRS2, IVNS1ABP, JCHAIN, JUN, KDM6B, KLF6, KLRB1, LMNA, MCL1, MYADM, NEU1, NOP53, ODC1, PABPC1, PBXIP1, PDE4A, PDE4B, PERP, PHGR1, PLAC8, PLK3, PPP1CB, PPP1R15A, PTGER4, RGCC, RNF125, S100A10, SERTAD1, SLC2A3, TAGLN2, TCF7, TIPARP, TNFAIP3, TOMM7, TPT1, TSC22D3, TUBA1A, TUBB4B, USP36, VIM, YIPF5, YPEL5, ZFP36, ZFP36L2

Column: 41598_2024_70422_MOESM2_ESM.xlsx-Sheet1-Unnamed_2
Genes (47): CCR7, CD55, CRIP1, EEF1A1, EEF1B2, EEF1D, EEF2, EIF2S3, EIF3E, EMP3, FAU, FOXP1, FTH1, FXYD5, GIMAP7, GPR183, ICAM2, IFITM1, IL7R, KLF2, LDHB, LTB, MIF, NAP1L1, NBEAL1, NOP53, PABPC1, PFDN5, PLAC8, RACK1, RNASET2, S100A10, S100A11, S1PR4, SARAF, SMDT1, SOD2, TCF7, TFF3, TIMP1, TMEM123, TMEM243, TNFRSF25, TOMM7, TPT1, UBA52, ZNF90

Column: 41598_2024_70422_MOESM2_ESM.xlsx-Sheet1-Unnamed_3
Genes (74): ADGRE5, AKNA, ANXA1, AP3S1, APOBEC3G, CALM2, CCL5, CD27, CD44, CD74, CD8A, CD8B, CD99, CLDND1, CMC1, CMC2, CNOT6L, COTL1, CST7, CXCR4, CYBA, DUSP2, FABP5, FAM177A1, FUS, FYN, GABARAPL2, GUK1, GZMH, GZMK, GZMM, HCST, HLA-A, HLA-C, HLA-DPA1, HLA-DPB1, HLA-DQB1, HLA-DRA, HLA-DRB1, HLA-DRB5, HLA-E, HLA-F, IFRD1, ISG20, ITGB2, ITM2A, ITM2C, JMJD6, LDHA, LEPROTL1, LITAF, LYAR, LYST, NAA50, NKG7, OAZ1, PDE4B, PIK3R1, PIP4K2A, PLAAT4, PPP2R5C, PTPRC, RGCC, RNF125, RNF19A, RUNX3, SH2D1A, SLA, SLC38A1, SRSF2, SRSF7, TRAT1, TUBA4A, YPEL5

Column: 41598_2024_70422_MOESM2_ESM.xlsx-Sheet1-Unnamed_4
Genes (288): AAK1, ABRACL, ACTB, ACTG1, ACTR3, ADA, ADAM19, ALDOA, ALOX5AP, ANAPC16, ANKRD12, ANKRD28, ANXA2, ANXA5, AP2S1, APRT, AQP3, ARHGDIB, ARL6IP5, ARPC1B, ARPC2, ARPC3, ARPC4, ARPC5, ATP5F1C, ATP5F1E, ATP5MC2, ATP5MC3, ATP5ME, ATP5MF, ATP5MG, ATP5PB, ATP5PF, ATP6V0E1, ATP6V1F, B2M, BBLN, BLOC1S1, BRK1, C12orf75, CALM3, CAP1, CAPG, CAPZB, CCDC107, CCDC167, CCNH, CCNI, CCR6, CD2, CD3D, CD3E, CD3G, CD5, CD52, CD6, CD82, CD96, CDC42, CDC42SE2, CDV3, CELF2, CFL1, CHMP2A, CIB1, CKLF, CLDND1, CLIC1, CMPK1, CMTM6, COMMD7, COPE, COPS9, CORO1A, CORO1B, COTL1, COX14, COX5A, COX6A1, COX6B1, COX6C, COX8A, CREM, CTSB, CTSH, CXCR6, DAD1, DBI, DBNL, DEF6, DEK, DNPH1, DPP7, DRAP1, DYNLT1, ECH1, EDF1, EID1, EIF3I, EIF3J, EIF6, ELOB, ELOVL5, EMB, ENO1, ENSA, ENTPD1, ETFB, EVI2A, EVL, FKBP11, FKBP1A, FKBP8, FNBP1, FOXP1, FURIN, G3BP2, GAPDH, GMFG, GNA15, GNG2, GPSM3, GPX1, GPX4, GSDMD, GSPT1, GTF3A, GYPC, GZMA, H2AZ2, H3-3A, HCLS1, HIGD2A, HINT1, HMGN1, IDH2, IFI27L2, IL2RG, IL7R, ITM2B, JAML, KLRB1, LAMTOR2, LAPTM5, LAT, LCK, LCP1, LDLRAD4, LGALS3, LIMS1, LPXN, LTB, MAF, MAST4, MBNL1, METTL9, MGAT4A, MICOS10, MIF, MPC1, MRPS6, MSN, MYH9, MYL12A, MYL12B, MYL6, MZT2A, NAA38, NCOR2, NDUFA11, NDUFB10, NDUFB11, NDUFB2, NDUFB3, NDUFB7, NDUFV2, NEDD8, NICOL1, NUTF2, ODF2L, OSTF1, PA2G4, PAK2, PAXX, PBXIP1, PCBP2, PDE4D, PDIA6, PEBP1, PERP, PFN1, PGAM1, PHPT1, PIM1, PKM, PLAAT4, PLIN2, PNISR, POLR2G, POLR2J3, POMP, PPDPF, PPIB, PPP1CA, PPP1R18, PRELID1, PSMA1, PSMA7, PSMB2, PSME1, PSME2, RAC2, RAP1A, RAP1B, RASAL3, RBMS1, RBPJ, REEP5, RELB, RGL4, RGS1, RGS10, RHOA, RHOC, RHOG, RNF149, RNF167, RNF7, RORA, RTF2, S100A11, S100A4, S100A6, SCP2, SEC61G, SELENOT, SEPTIN1, SEPTIN6, SERF2, SH3BGRL3, SH3KBP1, SMAP2, SNX9, SPOCK2, SRI, STING1, STK17A, STMP1, SUMO3, SUPT4H1, TALDO1, TANK, TBC1D10C, TBCB, TGFB1, TLE5, TMBIM4, TMED2, TMEM167A, TMEM230, TMEM50A, TMIGD2, TMSB10, TMSB4X, TNFRSF25, TNIP1, TPI1, TPM3, TPM4, TRAPPC1, TRAT1, TXN, UBE2K, UBE2N, UBL5, UCP2, UQCR11, UQCRFS1, VDAC1, VIM, WDR1, WIPF1, YBX1, YIPF5, YWHAB, YWHAH, YWHAQ, ZEB2

Column: 41598_2024_70422_MOESM2_ESM.xlsx-Sheet1-Unnamed_5
Genes (112): AHSA1, ANKRD12, ANKRD37, ANXA1, ARID5B, BAG3, BANF1, BATF, BCAS2, BHLHE40, BIRC3, BST2, BTG3, CACYBP, CARD16, CASP4, CCL20, CCT2, CCT3, CCT4, CCT6A, CHORDC1, CLEC2B, CTSC, CYCS, CYLD, DEDD2, DNAJA1, DNAJA4, DNAJB1, DNAJB6, DOK2, DYNLL1, EIF5, ELOVL5, EVI2B, FABP5, FAM107B, FGFR1OP2, FKBP4, FTL, GBP2, GLRX, GNA15, GPBP1, GPX1, H2AZ1, H3-3B, HIKESHI, HMGB2, HNRNPU, HSP90AA1, HSP90AB1, HSPA1A, HSPA4, HSPA8, HSPB1, HSPD1, HSPE1, HSPH1, LGALS1, LGALS3, MAP1LC3B, MORF4L2, MRPL18, MRPS6, MT2A, NDUFV2, NEU1, NINJ1, NOP10, NOP58, NUDC, NUDT4, OAZ1, PAPOLA, PCBP1, PIM1, PLIN2, PMAIP1, PPP1R2, PRDX1, PRNP, PTGES3, RHBDD2, S100A10, S100A11, SAT1, SELENOW, SLBP, SNX3, SOD1, SOD2, SQSTM1, ST13, STIP1, STK17A, TAF7, TANK, TCP1, TNFAIP8, TRMT112, TXN, TYMP, UBB, UBE2A, UBE2B, UGP2, YWHAH, ZC3HAV1, ZFAND2A, ZNF706

Column: 41598_2024_70422_MOESM2_ESM.xlsx-Sheet1-Unnamed_6
Genes (125): ADGRE5, AKAP13, AKIRIN1, AKNA, ANKRD28, ANXA1, ARHGAP9, ARL4A, ATP1A1, ATP1B3, ATP2B1, AUTS2, C9orf78, CAPG, CCL5, CD160, CD3E, CD3G, CD52, CD55, CD7, CD8A, CD8B, CD96, CHD1, CLEC2D, CREM, CSNK1D, CSRNP1, CTSW, DDX18, DDX24, ETF1, EZR, FAM177A1, FKBP11, FOS, FOSB, FOSL2, FUS, FYN, G3BP2, GABARAPL1, GADD45B, GLIPR1, GNAS, GPR65, GZMM, HCST, HOPX, HSPA5, HSPA9, ID2, IDS, INSIG1, ITGA1, ITGAE, ITM2C, JAML, JCHAIN, JUN, JUND, KLRD1, KPNA2, LDLRAD4, LITAF, LMNA, LYAR, MCL1, MYADM, MYLIP, NDUFS5, NEU1, NR3C1, NR4A2, NR4A3, ODC1, PABPC1, PDCD4, PDCL3, PDE3B, PDE4A, PDE4D, PERP, PGK1, PHGR1, PIK3R1, PTGER4, PTPN22, RAB5IF, RANBP2, REL, RGCC, RNF125, RUNX3, SERPINB9, SH2D2A, SLA2, SLC16A3, SLC7A5, SPRY1, SRSF2, SRSF7, STAT4, SURF4, SYAP1, SYTL3, TGFB1, TIPARP, TNFAIP3, TNFRSF1B, TPT1, TSPYL2, TUBB4B, UBE2S, VIM, VPS37B, XCL1, XCL2, YBX1, YPEL5, ZEB2, ZFP36, ZFP36L2, ZNF331

Column: 41598_2024_70422_MOESM2_ESM.xlsx-Sheet1-Unnamed_7
Genes (199): ACP5, ACTB, ALDOA, ALOX5AP, ANXA5, APOBEC3G, ARPC1B, ARPC2, ARPC3, ARPC4, ARPC5, ATP5MC2, ATP5MC3, B2M, BBLN, BLOC1S1, BRK1, BST2, BUB3, C12orf75, CALM2, CAPZB, CARD16, CBLB, CCL3, CCL5, CCND2, CD2, CD27, CD3D, CD3E, CD3G, CD52, CD63, CD7, CD74, CD8A, CD8B, CD96, CD99, CDK2AP2, CFL1, CHST12, CLEC2B, CLEC2D, CLIC1, CMC2, CNOT6L, CORO1A, COTL1, COX6A1, CREM, CST7, CTSD, CTSW, CXCL13, CXCR6, CYBA, DBI, DNPH1, DRAP1, DUSP4, DYNLL1, EID1, ENSA, ENTPD1, EVL, FABP5, FKBP1A, GAPDH, GUK1, GZMA, GZMB, GZMH, H2AZ1, HAVCR2, HCST, HLA-B, HLA-C, HLA-DMA, HLA-DPA1, HLA-DPB1, HLA-DQB1, HLA-DRA, HLA-DRB1, HLA-DRB5, HMGB1, HMGB2, HMGN1, HMGN2, HMGN3, HNRNPA2B1, HNRNPA3, HNRNPDL, HNRNPK, HOPX, ID2, IDH2, IFI16, IFI27L2, IFITM2, IFNG, IL2RG, ITGAE, ITM2A, JAML, KLRB1, KLRD1, LAG3, LAYN, LCK, LDLRAD4, LSP1, LYST, MGAT4A, MSN, MYL6, NAP1L4, NCOR2, NDFIP2, NKG7, NR3C1, OAZ1, PAIP2, PAPOLA, PARK7, PAXX, PDE3B, PDE4D, PDIA3, PDIA6, PFN1, PGAM1, PGK1, PHLDA1, PLAAT4, PNISR, POLR2G, POMP, PPP1CA, PPP2R5C, PRDX5, PRDX6, PRF1, PSMA4, PSMA7, PSMB3, PSMB8, PSMB9, PSME1, PSME2, PTMS, PTPN22, PTPRC, RAB27A, RABAC1, RANBP1, RBM8A, RBPJ, RGS1, RGS2, RHOA, SAMSN1, SCAND1, SEC11A, SEPTIN7, SERF2, SH2D2A, SH3BGRL3, SIRPG, SKP1, SLA2, SLC25A5, SLC7A5, SNRPB, SPCS2, SRI, SRP14, SRP9, SRSF5, STAT3, STK17B, SUB1, SUMO1, SUMO2, TAX1BP1, TIGIT, TMEM50A, TMEM59, TMSB4X, TNFRSF18, TNFRSF9, TPI1, TSPO, VAMP2, VAMP5, WDR1, WDR83OS, ZEB2

Column: 41598_2024_70422_MOESM2_ESM.xlsx-Sheet1-Unnamed_8
Genes (221): ACP5, ACTB, ACTN4, ADGRE5, AKNA, ALOX5AP, ANKRD28, ANXA2, ANXA5, APOBEC3C, APOBEC3G, ARF6, ARPC2, ARPC3, ARPC4, ARPC5, ATP5F1C, ATP5MC3, ATP5ME, BHLHE40, BLOC1S1, BST2, C12orf75, CALR, CAP1, CAPG, CBLB, CCL3, CCL3L3, CCL4, CCL5, CCND2, CD247, CD3D, CD44, CD52, CD63, CD7, CD74, CD8A, CD8B, CD96, CD99, CDC42SE1, CDK2AP2, CFL1, CHST12, CKLF, CLEC2B, CLIC1, COMMD7, COPE, CORO1A, COTL1, COX5A, CRIP1, CST7, CTNNB1, CTSA, CTSD, CTSW, CXCR6, CYBA, DNAJB11, DRAP1, DSTN, DUSP10, DUSP4, EID1, EIF6, ELOB, ENTPD1, ERH, EVL, FABP5, FKBP1A, FLNA, FOSL2, GABARAPL1, GAPDH, GNG5, GNLY, GPR65, GSTP1, GZMA, GZMB, GZMH, HAVCR2, HCST, HLA-B, HLA-C, HLA-DPA1, HLA-DPB1, HLA-DQA1, HLA-DQB1, HLA-DRA, HLA-DRB1, HLA-DRB5, HMGB1, HMGB2, HMGN2, HMGN3, HNRNPA3, HOPX, HSP90B1, ID2, IDH2, IFI27L2, IFI6, IFITM1, IFITM2, IFNG, IL2RB, INPP5D, IQGAP1, ISG15, ITGAE, ITGB1, ITGB7, ITM2C, JMJD6, KLRC1, KLRC2, KLRD1, LAG3, LDHA, LDLRAD4, LGALS1, LGALS3, LITAF, LSP1, LY6E, LYST, MSN, MT2A, MTHFD2, MYL12A, MYL6, NDUFA12, NEDD8, NINJ1, NKG7, P4HB, PARK7, PAXX, PDE3B, PDE4D, PDIA3, PDIA6, PGAM1, PGK1, PHLDA1, PLAAT4, POLR2G, POLR2L, POMP, PPP1CA, PRDX5, PRDX6, PRELID1, PRF1, PSMA4, PSMA7, PSMB3, PSMB8, PSMB9, PSME1, PSME2, PTMS, PTPN22, RAB27A, RAB5IF, RABAC1, RAC2, RALA, RALY, RBPJ, REEP5, REL, RGS1, RGS2, RHOA, S100A11, S100A6, SAMSN1, SCP2, SDF2L1, SEC11A, SEC61G, SELENOH, SEPTIN7, SH2D2A, SH3BGRL3, SLA2, SLC16A3, SLC38A1, SLC7A5, SNRPC, SPCS2, SRI, SRP14, SRSF2, SURF4, SYTL3, TAP1, TIGIT, TMED9, TMEM50A, TMSB4X, TNFRSF18, TPI1, TSPO, TYROBP, UBE2L3, UBE2L6, VAMP8, VPS37B, WDR83OS, WIPF1, ZEB2, ZNHIT1

Column: 41598_2024_70422_MOESM2_ESM.xlsx-Sheet1-Unnamed_9
Genes (143): ALG13, ANKRD12, ANP32B, AREG, ARID5A, ARL4C, ATP1B3, BAZ1A, BCAS2, BCL11B, BTG1, BTG2, CCND3, CCNH, CCNI, CCR6, CCR7, CD28, CD69, CDV3, CHD1, CHD2, CHMP1B, CITED2, CMPK1, CNOT6L, COMMD6, CSRNP1, CXCR4, CYCS, CYTH1, DCXR, DDIT4, DDX18, DDX21, DDX24, DDX3X, DUSP1, EEF1A1, EEF1B2, EEF2, EIF1, EIF2S3, EIF3E, EIF4B, ELF1, EML4, EVI2A, EVI2B, EZR, FAM107B, FAM177A1, FKBP5, FOS, FOXP1, FXYD5, FYB1, GLIPR1, GPR183, HECTD1, HNRNPA0, HNRNPU, ICOS, IDI1, IDS, IL7R, IRF2BP2, ITM2A, IVNS1ABP, JCHAIN, JMJD1C, JUN, JUNB, KLF6, LBH, LDHB, LEPROTL1, MBP, MCUB, NANS, NAP1L1, NDUFV2, NFATC1, NOP53, NR3C1, NR4A2, NSMCE3, P2RY10, PABPC1, PASK, PDCD4, PDE4B, PFDN5, PGAP1, PNRC1, PPP1CB, PPP1R15A, PTGER4, RANBP2, RBMX, RHOH, RILPL2, RNASET2, RNF125, SARAF, SATB1, SBDS, SC5D, SELENOK, SEPTIN6, SF1, SKIL, SLC2A3, SMAP2, SMCHD1, SOCS1, SOCS3, SRGN, SRSF5, STAT3, STK17A, STK17B, STK4, SYAP1, TCF7, TMEM123, TMEM243, TNRC6B, TOMM7, TRAT1, TSHZ2, TSPYL1, UBA52, USP36, VAPA, VPS37B, WDR74, YME1L1, YPEL5, YWHAZ, ZFP36, ZFP36L2, ZNF331

Column: 41598_2024_70422_MOESM2_ESM.xlsx-Sheet1-Unnamed_10
Genes (197): ABHD17A, AKAP13, ANKRD28, APMAP, AREG, ARF6, ARHGAP9, ATP1B3, AUTS2, B3GNT7, B4GALT1, BZW1, CALR, CAPG, CAST, CBLB, CCDC85B, CCL5, CCND2, CD160, CD247, CD3G, CD63, CD7, CD96, CEBPZ, CEMIP2, CHCHD10, CHST12, CLDND1, CLEC2D, CLIC3, CNOT6L, CREM, CSNK1D, CSRNP1, CST7, CTNNB1, CTSW, DDX24, DHRS7, DHX36, EID1, EIF4H, ELF1, EMD, ENTPD1, ETF1, FAM177A1, FBXO34, FCER1G, FOS, FOSB, FOSL2, FTL, FYN, G3BP2, GABARAPL1, GADD45B, GLIPR1, GNAS, GPR171, GPR65, GSPT1, GSTP1, GZMA, H2AX, H4C3, HCLS1, HCST, HECTD1, HES4, HEXIM1, HNRNPAB, HNRNPH1, HOPX, HSPA5, HSPA9, ID2, ID3, IL2RB, INPP5D, INSIG1, IRS2, ISG15, ITGA1, ITGAE, ITGB7, JAK1, JAML, JCHAIN, JOSD1, JUND, KIR2DL4, KLRC2, KLRD1, KRT86, LAYN, LDLRAD4, LIMS1, LITAF, LSP1, LYAR, MAP3K8, MATK, METRNL, MYADM, NAA50, NAP1L4, NARF, NCOR1, NOP56, NR3C1, NR4A2, NR4A3, NSMCE1, NUCLEOLIN, ODC1, ODF2L, PABPC1, PAXX, PDCD4, PDCL3, PDE3B, PDE4A, PDE4D, PDIA3, PGK1, PHGR1, PIK3R1, PIP4K2A, PITHD1, PITPNC1, PLAAT4, PLEKHA2, PLPP1, POLR2L, PPP1CB, PPP2R5C, PRKAR1A, PRKCH, PSMD13, PTGER4, PTMA, PTP4A1, PTPN22, PTPRC, RAB5IF, RANBP2, RBM39, REL, RGS1, RGS2, RHOC, RNF125, SAMSN1, SEPTIN7, SERPINB9, SERTAD1, SET, SFPQ, SH2D2A, SLA2, SLC16A3, SLC7A5, SPRY1, SRRM2, SRSF2, SRSF3, SRSF6, STAT3, STAT4, SUN2, SURF4, SYAP1, SYTL3, TAX1BP1, TIGIT, TIPARP, TMIGD2, TNFRSF1B, TNFRSF9, TPI1, TRA2A, TRABD, TSEN54, TSPYL2, TYROBP, UBE2S, VPS37B, XCL2, YBX1, YPEL5, ZEB2, ZFP36, ZFP36L2, ZNF331

Column: 41598_2024_70422_MOESM2_ESM.xlsx-Sheet1-Unnamed_11
Genes (204): ABHD3, ACTG1, ACTR3, AHSA1, ANKRD37, ANP32A, ANXA6, APOBEC3C, APOBEC3G, ARPC5L, ATF3, AZIN1, BAG3, BANF1, BCAS2, BIN1, BIN2, BTG2, BTG3, BTN3A2, C12orf75, CACYBP, CASP4, CCDC107, CCDC85B, CCL3, CCL4, CCL4L2, CCL5, CCT2, CCT3, CCT4, CCT6A, CD247, CD63, CD82, CD83, CDC42EP3, CEBPB, CGAS, CHORDC1, CITED2, CKS2, CLEC2B, CLK1, CMC1, CTSC, CTSD, CTSW, DDIT3, DDIT4, DEDD2, DHRS7, DNAJA1, DNAJA4, DNAJB1, DNAJB4, DNAJB6, DNAJC7, DNTTIP2, DOK2, DUSP1, DUSP2, DYNLL1, ECH1, EIF4A2, EIF5, FABP5, FKBP4, FTL, GADD45A, GADD45B, GADD45G, GBP2, GIMAP4, GIMAP7, GLIPR2, GLRX, GNG5, GNLY, GZMA, GZMH, H2AX, HERPUD1, HLA-B, HLA-DPA1, HLA-DPB1, HLA-DQB1, HLA-DRB1, HNRNPH3, HOPX, HSP90AA1, HSP90AB1, HSPA1A, HSPA1B, HSPA5, HSPA6, HSPA8, HSPB1, HSPD1, HSPE1, HSPH1, ID2, ID3, IER2, IER3, IER5, IFNG, IFRD1, INTS6, IRF1, ITGB1, ITGB2, ITM2C, JMJD6, JUN, KLF2, KLRD1, LAPTM5, LCP1, LGALS1, LGALS3, LSM2, MAP2K3, MRPL18, MRPL51, MT1X, MXD1, MYL12A, MYL12B, MYLIP, NEU1, NFKBIE, NKG7, NOP10, NR4A1, NUDC, OFD1, PHLDA1, PLAAT4, PLIN2, PLP2, PMAIP1, PPP1R12A, PPP1R15A, PPP1R18, PPP1R2, PRF1, PSMB9, PTGES3, PTPN7, PTTG1, PYCARD, RAC2, RBPJ, RGS16, RGS2, RHOB, RHOF, RNF187, S100A10, SAP18, SEC11A, SELENOW, SERPINH1, SERTAD1, SIAH2, SLC20A1, SMC4, SNX3, SOD1, SP100, SQSTM1, SRSF3, SRSF7, ST13, STIP1, STK17A, TACC1, TAF1D, TAF7, TAGAP, TBC1D10C, TCP1, TIFA, TNFAIP8, TNFSF14, TRA2B, TRAF3IP3, TRMT112, TSPYL2, TUBA1C, TUBB, TXNIP, TYROBP, UBB, UBC, UBE2L6, UGP2, UPP1, XBP1, YWHAH, ZBTB35, ZFAND2A

Column: 41598_2024_70422_MOESM2_ESM.xlsx-Sheet1-Unnamed_12
Genes (100): ADGRE5, AKNA, ANXA1, APOBEC3G, BRD2, C12orf75, CCL3, CCL3L3, CCL4, CCL4L2, CCL5, CD44, CD69, CD74, CD8A, CD8B, CD96, CD99, CLDND1, CLEC2B, CMC1, CMC2, COTL1, CRTAM, CST7, CTSW, CXCR4, DDX3X, DUSP2, FABP5, FOSB, FYN, GZMA, GZMB, GZMH, GZMK, GZMM, H3-3B, HCST, HLA-B, HLA-C, HLA-DPA1, HLA-DPB1, HLA-DQA1, HLA-DQB1, HLA-DRA, HLA-DRB1, HLA-DRB5, HLA-F, IDH2, IER2, IFNG, ITGB2, ITM2C, JMJD6, JUND, KLF6, KLRD1, LAG3, LGALS1, LITAF, LYAR, LYST, MCL1, MYADM, NAA50, NEU1, NKG7, NR4A2, NR4A3, PIP4K2A, PNRC1, PRF1, PSMB9, PTGER4, PTMS, PTPN22, PTPRC, RAB27A, REL, RGCC, RNF19A, RUNX3, SDCBP, SH2D1A, SLA, SLC7A5, SRSF2, SRSF7, SYTL3, TERF2IP, TNFAIP3, TSPYL2, TUBA4A, UBE2S, XCL2, YPEL5, ZEB2, ZFP36L1, ZFP36L2
